Paper: PMC7286459
Gene lists read by software from the paper's tables and supplementary files (Rummagene). Names were converted to human gene symbols, whatever the organism studied; row order is not kept.

Column: CAM4-9-3863-s003.xlsx-Supplemental_Table_9-Unnamed_1
Caption: ARK4 FBXW7‐mutated cell lines, respectively, compared to matched parental lines (Figures 5, 6, Tables **S9‐14**)  Table S9‐S20  Click here for additional data file
Genes (122): ABCB10, ABT1, ACAD11, ACAD8, ACAD9, ACAT2, ACP2, ACSF2, ADSS2, AFAP1L2, AHNAK, ALDH1A3, ALDH5A1, ANKRD2, ANXA1, ASRGL1, ATP2C1, BDH2, BPHL, CAPN2, CCN1, CCND1, CD74, CEP97, CKMT1A, COQ9, CPT1A, CPT2, CRABP2, CRELD1, CRIP2, DCAKD, DHTKD1, DLG1, DMXL1, DPYSL2, EEFSEC, EPHA1, FOSL1, G6PD, GALE, GDA, GGCX, GLS, GSTZ1, H1-0, H1-10, HACL1, HLA-B, HMGCL, HMGCR, HNRNPLL, HSPA12A, IFI35, KCTD12, KCTD3, KIAA1217, LAD1, LARS2, LCN2, LHPP, LIG4, MACROD1, MAP2, MARCKS, MSN, MUC4, MYEF2, MYO1B, NCEH1, NENF, NIBAN1, NIPSNAP1, NIPSNAP3A, NT5C, OSTC, PADI2, PAFAH2, PALM2AKAP2, PBX1, PCYOX1L, PDCD2L, PDLIM1, PEX14, PHLDA2, PIR, PKP2, PLAU, PM20D2, PPL, PTGIS, PTK2B, RAB31, RAB38, RABIF, RASAL2, RBKS, RBPMS, S100A14, S100A16, S100A2, S100A4, SAA1, SDF4, SERPINB1, SGK2, SLC1A5, SLC26A2, SLFN5, SLPI, SNTA1, SPG7, STON2, TAGLN, TGM2, THNSL1, THYN1, TLR2, TPM4, TSPAN9, UAP1, YOD1

Column: CAM4-9-3863-s003.xlsx-Supplemental_Table_9-Unnamed_2
Caption: ARK4 FBXW7‐mutated cell lines, respectively, compared to matched parental lines (Figures 5, 6, Tables **S9‐14**)  Table S9‐S20  Click here for additional data file
Genes (90): ABCB10, ABT1, ACAD11, ACAD8, ACAD9, ACAT2, ACP2, ACSF2, ADSS2, AHNAK, ALDH5A1, ANXA1, BDH2, BPHL, CCN1, CCND1, CD74, CEP97, CKMT1A, COQ9, CPT1A, CPT2, CRABP2, CRIP2, DCAKD, DLG1, DMXL1, DPYSL2, EEFSEC, EPHA1, FOSL1, G6PD, GALE, GDA, GGCX, GSTZ1, H1-0, H1-10, HACL1, HMGCL, IFI35, KCTD3, KIAA1217, LAD1, LARS2, LCN2, LHPP, MAP2, MARCKS, MUC4, MYEF2, MYO1B, NCEH1, NENF, NIBAN1, NIPSNAP3A, NT5C, OSTC, OTUB1, PADI2, PALM2AKAP2, PBX1, PCYOX1L, PDCD2L, PEX14, PIR, PKP2, PTGIS, PTK2B, RAB31, RAB38, RASAL2, RBKS, RBPMS, S100A14, S100A16, S100A2, S100A4, SAA1, SGK2, SLFN5, SLPI, SNTA1, SPG7, STON2, TGM2, THYN1, TLR2, TPM4, UAP1

Column: CAM4-9-3863-s003.xlsx-Supplemental_Table_10-Unnamed_1
Caption: ARK4 FBXW7‐mutated cell lines, respectively, compared to matched parental lines (Figures 5, 6, Tables **S9‐14**)  Table S9‐S20  Click here for additional data file
Genes (70): ACAD9, ACAT2, ACP2, ANKRD2, ANXA1, ATP2C1, BPHL, CA2, CD74, CKAP4, CPT1A, CRABP2, CRIP2, DMXL1, DNAJC19, EEF1A2, EEFSEC, FANCD2, FOSL1, GBP1, GDA, GGCX, GSTZ1, H1-10, HMGCL, HSPA12A, ISG15, KCTD3, LAD1, LARS2, LIMA1, MACROD1, MAP2, MARCKS, MARCKSL1, MCAM, MSN, MYH14, MYO18A, MYO6, NIBAN1, NUDT6, NUP210, PADI2, PALM2AKAP2, PBX1, PCYOX1L, PCYT2, PM20D2, PTGES, PTMS, RAB31, RABIF, S100A14, S100A16, S100A2, S100A4, SAA1, SCRIB, SDF4, SDSL, SERPINB1, SLC39A8, SLFN5, SMARCC1, STON2, THYN1, TNFAIP2, TSPAN9, UCHL1

Column: CAM4-9-3863-s003.xlsx-Supplemental_Table_10-Unnamed_2
Caption: ARK4 FBXW7‐mutated cell lines, respectively, compared to matched parental lines (Figures 5, 6, Tables **S9‐14**)  Table S9‐S20  Click here for additional data file
Genes (53): ACAD9, ACAT2, ACP2, ANXA1, BPHL, CA2, CD74, CKAP4, CPT1A, CRABP2, CRIP2, DMXL1, DNAJC19, EEF1A2, EEFSEC, FOSL1, GBP1, GDA, GGCX, GSTZ1, H1-10, HMGCL, ISG15, KCTD3, LAD1, LARS2, MAP2, MARCKS, MCAM, MYH14, MYO6, NIBAN1, NUDT6, NUP210, PADI2, PALM2AKAP2, PBX1, PCYOX1L, PTGES, PTMS, RAB31, S100A14, S100A16, S100A2, S100A4, SAA1, SCRIB, SDSL, SLFN5, SMARCC1, STON2, THYN1, UCHL1

Column: CAM4-9-3863-s003.xlsx-Supplemental_Table_11-Unnamed_1
Caption: ARK4 FBXW7‐mutated cell lines, respectively, compared to matched parental lines (Figures 5, 6, Tables **S9‐14**)  Table S9‐S20  Click here for additional data file
Genes (51): ACAT2, ACSF2, ALDH5A1, ANKRD2, CA2, CCNE1, CD74, CKB, CKMT1A, CLIC1, CPT1A, DCAKD, DMXL1, GLS, GSTM3, HMCES, HSPA12A, INA, ISG15, LAD1, LIMA1, MARCKS, MARCKSL1, MT2A, MYEF2, MYO6, NCEH1, NIBAN1, PADI2, PALM2AKAP2, PBX1, PCTP, PIR, PKP2, PM20D2, PPP1R14A, PTGES, PTK2B, RAB38, RBKS, RHOB, RNF213, S100A14, S100A16, SAA1, SERPINB1, SLC6A6, STON2, TGM2, UCHL1, UPK1B

Column: CAM4-9-3863-s003.xlsx-Supplemental_Table_11-Unnamed_2
Caption: ARK4 FBXW7‐mutated cell lines, respectively, compared to matched parental lines (Figures 5, 6, Tables **S9‐14**)  Table S9‐S20  Click here for additional data file
Genes (39): ACAT2, ACSF2, ALDH5A1, CA2, CCNE1, CD74, CKB, CKMT1A, CLIC1, CPT1A, DCAKD, DMXL1, GSTM3, HMCES, ISG15, LAD1, MARCKS, MYEF2, MYO6, NCEH1, NIBAN1, PADI2, PALM2AKAP2, PBX1, PCTP, PIR, PKP2, PTGES, PTK2B, RAB38, RBKS, RHOB, S100A14, S100A16, SAA1, STON2, TGM2, UCHL1, UPK1B

Column: CAM4-9-3863-s003.xlsx-Supplemental_Table_12-Unnamed_1
Caption: ARK4 FBXW7‐mutated cell lines, respectively, compared to matched parental lines (Figures 5, 6, Tables **S9‐14**)  Table S9‐S20  Click here for additional data file
Genes (48): ADM, ANXA6, ARHGAP29, ARRDC1, ASNS, CALD1, CAMK1D, COL5A2, CRIPT, CYP24A1, DPYD, EPHB2, FHL2, FOXG1, GLDC, HMGA2, HMGN5, HMOX1, HNRNPU, IDH2, KRTAP2-1, L1CAM, LACTB, LGALS1, LMOD1, LRATD2, MRC2, MYH10, MYPN, PADI2, PAPSS2, PC, PLOD2, POGLUT2, PPP3CA, RASA3, RBKS, RUNX2, S100A2, SDC1, SERPINF2, SFN, SH3KBP1, TAGLN2, TANC2, TGM2, TNFAIP2, UCHL1

Column: CAM4-9-3863-s003.xlsx-Supplemental_Table_12-Unnamed_2
Caption: ARK4 FBXW7‐mutated cell lines, respectively, compared to matched parental lines (Figures 5, 6, Tables **S9‐14**)  Table S9‐S20  Click here for additional data file
Genes (43): ADM, ANXA6, ARHGAP29, ARRDC1, ASNS, CAMK1D, COL5A2, CRIPT, CYP24A1, DPYD, FHL2, FOXG1, GLDC, HMGA2, HMGN5, HMOX1, IDH2, KRTAP2-1, L1CAM, LACTB, LGALS1, LMOD1, LRATD2, MRC2, MYH10, MYPN, PADI2, PAPSS2, PC, PLOD2, POGLUT2, RASA3, RBKS, RUNX2, S100A2, SDC1, SERPINF2, SH3KBP1, TAGLN2, TANC2, TGM2, TNFAIP2, UCHL1

Column: CAM4-9-3863-s003.xlsx-Supplemental_Table_13-Unnamed_1
Caption: ARK4 FBXW7‐mutated cell lines, respectively, compared to matched parental lines (Figures 5, 6, Tables **S9‐14**)  Table S9‐S20  Click here for additional data file
Genes (19): ADM, AKAP12, CRIPT, FYTTD1, GAA, GLDC, IFI35, ITGB4, LGALS1, MYPN, NMI, PADI2, PADI3, PAPSS2, PLOD2, RAB3B, SFN, TAGLN, UCHL1

Column: CAM4-9-3863-s003.xlsx-Supplemental_Table_13-Unnamed_2
Caption: ARK4 FBXW7‐mutated cell lines, respectively, compared to matched parental lines (Figures 5, 6, Tables **S9‐14**)  Table S9‐S20  Click here for additional data file
Genes (18): ADM, AKAP12, CRIPT, FYTTD1, GAA, GLDC, IFI35, ITGB4, LGALS1, MYPN, NMI, PADI2, PADI3, PAPSS2, PLOD2, RAB3B, TAGLN, UCHL1

Column: CAM4-9-3863-s003.xlsx-Supplemental_Table_14-Unnamed_1
Caption: ARK4 FBXW7‐mutated cell lines, respectively, compared to matched parental lines (Figures 5, 6, Tables **S9‐14**)  Table S9‐S20  Click here for additional data file
Genes (42): AKAP12, BGN, CAMK1D, CAPG, CCBE1, CCN2, CENPP, CLIC1, COL5A2, DCDC2, DDAH2, DHRS2, DPYD, ENAH, EP400, EPHB2, EXOG, FAM162A, FHL2, GYG1, IDH2, L1CAM, LACTB, LAMA5, LGALS1, LRRC58, MARCKS, MTA3, NCEH1, PADI2, PLOD2, PTPN13, RBKS, RPL35, RUNX2, SFN, SLC2A1, TAGLN2, TANC2, TGM2, UCHL1, VIM

Column: CAM4-9-3863-s003.xlsx-Supplemental_Table_14-Unnamed_2
Caption: ARK4 FBXW7‐mutated cell lines, respectively, compared to matched parental lines (Figures 5, 6, Tables **S9‐14**)  Table S9‐S20  Click here for additional data file
Genes (36): AKAP12, BGN, CAMK1D, CAPG, CCBE1, CCN2, CENPP, CLIC1, COL5A2, DCDC2, DDAH2, DHRS2, DPYD, EXOG, FAM162A, FHL2, IDH2, L1CAM, LACTB, LAMA5, LGALS1, LRRC58, MARCKS, MTA3, NCEH1, PADI2, PLOD2, PTPN13, RBKS, RPL35, RUNX2, SLC2A1, TAGLN2, TANC2, TGM2, UCHL1

Column: CAM4-9-3863-s003.xlsx-Supplemental_Table_19-Unnamed_1
Caption: ARK4 FBXW7‐mutated cell lines, respectively, compared to matched parental lines (Figures 5, 6, Tables **S9‐14**)  Table S9‐S20  Click here for additional data file
Genes (90): ACACA, AGRN, AHSG, ALAS1, ALS2, ANK3, ANKIB1, ARHGAP21, ARHGEF10, ARHGEF17, ARHGEF2, BCL2L13, BCORL1, CCNE1, CDAN1, CHD7, CLASRP, CLMN, COL12A1, COL6A2, DAB2IP, DCAF15, DIDO1, DOCK5, DOCK6, EGFR, EPHA2, ESPL1, ESPN, FHIP1B, GIGYF1, GLS, GMIP, HUWE1, IRF2BP2, KANK4, KLF5, KTN1, LMO7, LMTK2, MAP3K4, MED13L, MICAL2, MIER1, MTOR, MYC, NAV3, NBEAL2, NEO1, NFKB2, NOL9, NUP188, OCLN, OGFRL1, PARP4, PEX14, PFAS, PIK3C3, PITPNM1, PLEKHO2, POLR2A, PTPN3, RAB11FIP1, RELB, RGS12, RGS3, RSF1, SHANK2, SHROOM1, SMTN, SOS1, SRRM1, SRRM2, SUCO, SUPT5H, TCF4, TGIF1, TJP1, TMEM245, TMF1, TPPP, TPRN, TUT1, UBR4, UTRN, VCAN, VPS13D, WNK2, YLPM1, ZNF503
